Paper: PMC10784340 (part 3 of 5)
Source: Rummagene, which extracts columns of genes from supplementary tables. Genes are given as human symbols even where the study used another organism, and not in the table's order.

Column: 43032_2023_1337_MOESM1_ESM.xlsx-Mutated_genes_in_each_group-VC07
Caption: gene expression protein and are predicted to affect the normal expression of the gene (**Supplementary materials**)  Supplementary file1 (XLSX 248 KB)
Genes (356): SMYD2, CATSPER2, TMEM234, ATAD2, LAPTM5, BBS4, RHBDF2, CEP162, SFMBT2, NEFH, WDR11, LRWD1, PKD1, POC5, CELSR1, ZNF780A, PRSS16, ITPKC, GPATCH11, ZNF516, MCM3AP, PGM2L1, TMEM114, APEH, ARHGEF26, SREBF1, LRP6, DNAH12, ZBED8L, EBLN1, DTNB, MEGF9, OR2W1, FOXN4, SPO11, KERA, ANTXRL, TRIM41, NUTM2G, ANKRD18A, RGS3, TNXB, TRIT1, H1-4, POLR2I, SOS1, SIGLEC9, BIRC3, ID1, ATP8B3, FCRL3, KLK5, HELQ, CCDC141, DACH2, TPP2, EFCAB8, RAB3GAP2, QRICH2, EML5, CCDC9, ENTPD2, ANKLE2, H2AC1, ERI1, ASIC4, TLN1, PRR23B, RABGAP1L, IPO8, PDGFRB, DAZAP1, GTSF1L, TRRAP, ELL2, IL1RN, ARHGAP35, PLXND1, SCARA3, COL6A2, ABHD13, WDR72, GIMAP4, MACF1, SLC38A11, RYR3, FBN1, MYO15B, NLRP6, DOCK8, SPATA31A6, PPP1R2B, ZNF598, AGTR2, HLA-DOA, PPARGC1A, SMARCA1, YY1AP1, ROBO4, TMEM52B, HEG1, TCF20, CAPN15, VASP, DNAH8, CFAP119, VEGFB, CNNM1, DIS3, CLCA4, MYH10, FABP3, CDK20, TRAF3IP3, LCOR, SH2B1, TBC1D10C, ABCA4, TEP1, DNAI7, SMAD1, CACNA1G, MESD, FCGBP, FAM174B, FCSK, LMO7, ACSS2, NAB2, NT5C2, OR5M3, LGALS9, TMEM132D, DNHD1, PKD1L3, TFIP11, SHOX, COASY, TMEM255B, WWTR1, PTPRZ1, CYP4F11, GOLGA4, COL4A4, INTS12, TRPM1, PRRG2, PPP4R4, MSH2, PTPN22, HSPA12B, ITIH4, PCDHB10, SLC2A12, CAPN11, TSNAXIP1, COL4A2, TK2, OTOR, ABCA13, APOA5, MSLN, BTBD16, SYPL2, TRDN, SYT2, AHSP, SP1, KRT32, PLEC, RFC1, CCDC60, ENTPD4, SPTAN1, CXCR1, TRPC1, ELMO1, PLPP3, LTF, SPATA32, CTSE, ZNF468, LEMD1, ZFHX2, EGR4, UNC13D, HPSE, THOC5, SLF1, SLIT3, MAML1, AGAP3, SEZ6, ALS2CL, AMY2B, DRP2, MYBPC3, GPR179, DUOX1, ANKRD12, IRAG1, LARS1, SLC34A2, C10orf120, TYSND1, MSH3, TMPRSS7, SACK1C, CFTR, CYP7A1, EPHX1, PEAK1, ADGRV1, SLC12A1, XIRP2, KLC3, MTHFD1L, NEURL4, RUBCN, PCLO, ACE, GDAP2, FZD4, OR4A47, BAG1, NLRP11, ITGA8, ADAMTS12, MYBL2, STK39, LHX1, SEMA4B, ST3GAL5, LRP1, DROSHA, SERINC2, SGCA, BRD8, ATF4, CIITA, NFATC1, ACAN, MAPT, VTN, GPR137B, SPTB, AQP12A, LIPI, SIGLEC12, MPHOSPH9, MALRD1, SPEM2, TMEM225, NEK9, JUP, PDE10A, MIX23, PSMD12, MLXIPL, ANK2, PROSER3, CIP2A, TTN, LOXHD1, MXRA8, DDX3Y, HECW2, RABEP2, FSCN3, ABHD1, LRBA, SV2A, DIPK2A, IPO9, RPL5, SPAG17, ANKRD42, COL25A1, ZNF335, IST1, GAB1, GSE1, IP6K3, DLG2, MMAA, HEATR1, ADAMTS9, ADAT1, GNB1L, CIC, ANGPT4, PDK2, GPSM2, SEMA3B, CERS4, MYSM1, MYH15, ASGR2, ILDR1, C17orf75, EXPH5, RBL2, SPMAP2, OBSCN, DNAH6, SLC4A2, ABCA10, GEMIN5, OSGIN2, ZAR1, DPP4, GOLGA6L2, ADAM32, CCDC73, INCENP, MKI67, TEX264, FERMT1, ZNF536, RNASEH2A, DZIP1L, LAMA2, HHIPL2, MUC22, CGRRF1, VWF, PRTG, SNX30, ZFYVE16, IRAK2, NEIL3, TMEM59L, AP5Z1, TULP4, C15orf61, EIF4G3, LTO1, SYTL1, UTP20, ODAD4, MAVS, PPRC1, GTF2E2, FLG2, ACTR3C, CYP2A7, PSKH1, GCFC2, DNAI2, NCOR2, KLHL29, STXBP5L, NBEAL2, MLH1, UCN3, ROS1

Column: 43032_2023_1337_MOESM1_ESM.xlsx-Mutated_genes_in_each_group-VC08
Caption: gene expression protein and are predicted to affect the normal expression of the gene (**Supplementary materials**)  Supplementary file1 (XLSX 248 KB)
Genes (371): TBCE, CDH23, EIF4B, S100A13, SELENBP1, SGTB, CTDP1, YLPM1, PINX1, DIP2A, ARID2, ST6GALNAC5, USP16, UBXN11, DBH, ARHGAP31, SOWAHA, B4GALT2, GCKR, ANO4, POLG, CYP2A13, MED12L, LGI3, BPTF, TAB1, OR10X1, TFAP2B, DDX20, WDFY3, NDRG1, OPTC, RTKN2, CFAP65, ODAD3, ITGA2, SDC3, HDAC10, SLC52A1, CCDC178, DNAJC3, EML4, VPS39, MKI67, DNAH12, SPC24, FAM47C, ABCC12, ASB2, LRP3, CACNA1A, TTC7A, CCDC40, ZNF362, DOCK4, PIEZO2, SLC35E2B, ERCC4, WRN, TMEM156, POFUT4, IST1, ACVR2A, SUN1, DNAH17, SPG11, RIC8A, MST1, TMEM207, DENND4A, RAPGEF5, CACNA1F, LCN6, SBF1, WWC1, WNK2, WDR5B, CRYBG2, C6orf52, MUC5B, C11orf87, TRIM64B, CARD14, SLC5A12, GRID2, LGALS9, ATP5F1A, CC2D2B, CLTCL1, C1orf167, SCNN1D, OTULINL, ARHGAP42, FAM174B, MUTYH, CYP26C1, ZNF688, SH2B1, OR10Z1, ARID5A, DUSP9, LCE3A, ABCB8, KIAA1549, NCAPH, MEP1B, CEP70, RIPK2, NUP153, KRT15, ADAMTS7, FBH1, NDUFA10, HERC2, NUDT7, SCN2A, ANKRD42, EFCAB5, CLASP2, SFT2D3, SETD1A, USP47, CFAP61, PPIP5K2, LRRC27, SPINK5, TTLL4, NSUN2, CEP78, TET2, CLTA, TTBK2, DST, DAB1, C1QB, VSIG8, SYT10, IQGAP3, CCDC121, MED25, MUC19, FLG, ENPEP, AKR1C4, AMPD3, CAPN15, LAD1, COL6A1, LAMA2, EIF2AK4, PCYT2, TIE1, SERPINB13, SPATA6, TRMT6, RETREG1, PADI1, SACK1G, ART1, CYP4Z1, DNAI7, GTPBP6, PACS1, PHRF1, ANLN, ANKRD1, MUC16, MAN1B1, PSG1, IFT74, DGKB, SYNGR4, TDRD3, CCT6A, CAPN10, PIGQ, ARSB, PRR23B, ABI3BP, PLEC, TSC22D2, SELENOP, SORL1, PIM3, MAGEC1, DYSF, SPATA20, TSC22D3, SIM1, SRCAP, HSBP1L1, CD34, TECTA, NLRP4, CPT1B, RABEP1, MTIF2, DNAH1, ABCA7, TMEM200C, GPRC5A, SLC16A5, FOXD4L1, KIF17, DDOST, HSPA4, ZNF862, DEAF1, TLN2, RAB11FIP5, COL16A1, RIC3, ECT2L, CPA4, FN1, THRA, FIP1L1, RCAN3, VWA2, TBC1D9, STEAP1B, MYH8, TBC1D31, SPTBN5, VPS52, CAPN8, RBFOX2, KIF22, CELSR1, EPG5, LYST, PCDH20, PP2D1, ASB16, SHROOM4, AKAP9, CDK10, SVEP1, TENM2, ATG101, TAOK2, CDHR5, FANCA, PPDPFL, MYO18B, ZBBX, VSIG10L, MDN1, CLEC10A, NLRP12, HIRA, CMC2, NBPF1, PHLDB3, PDZD7, CDC16, GKN1, SLC4A3, GASK1B, ANKLE2, NUTM2G, FOXK2, LTBP3, OSR1, ROR1, CFAP221, NOTCH2, PKP3, SLC37A4, GFI1, BTN3A3, PRR35, PIGN, KCNJ3, DSG4, CHST15, ZCWPW2, BMPR1B, EPPK1, WDR53, TMEM102, PDPR, EIF5A2, SSH1, HTR2B, SP100, LGALS9B, BICD2, FRMPD1, SNRPC, SLC26A4, DOCK8, ITIH3, ZFPM1, MUC6, WNK4, GAD1, SP4, CRYZ, ANKRD35, AASS, PSG7, QRICH2, PRAMEF11, PLA2G12B, TONSL, AKAP13, ADGRF1, NLRP13, PTRH1, ACO1, NOL10, CLBA1, AUTS2, ZBED1, LETM2, METTL27, NUAK2, TTK, ZNF521, DUSP18, GOLGA6L2, CNPPD1, GALR3, MCOLN2, ZNF468, ASIC5, CARD19, ASIC4, TAF1A, COL6A3, GOLGB1, CIDEC, NRXN3, CCDC9B, OXA1L, PRB1, PIGH, NIF3L1, PALM3, COL8A2, ATP11B, SAP130, GBA1, CYP4F2, ZNF556, ECE1, NOS1, MYH1, PRRC2A, CSMD1, TNNI3, TMEM132B, IRS2, MYO15B, BPIFA3, CFAP52, HCFC2, URB1, KRT86, BTN2A1, ITPRID1, GRIK4, ODAD2, CCDC81, MAPT, MYO16, TESK1, FCSK, RGS3, WWOX

Column: 43032_2023_1337_MOESM1_ESM.xlsx-Mutated_genes_in_each_group-VC09
Caption: gene expression protein and are predicted to affect the normal expression of the gene (**Supplementary materials**)  Supplementary file1 (XLSX 248 KB)
Genes (334): SMO, TNC, SLC44A3, UTRN, NOP56, TTC39B, P3H3, SRM, CATSPERT, USP15, MTX1, ADAMTS15, MCUR1, GOLGA8M, CASC3, PDCD2L, NCOA6, ZNF783, RRAGD, SLC29A4, DPH1, EXOC1, MLF2, ADNP2, ZZEF1, PIGP, DLL1, OR51G1, HSPA1L, FBXO24, SPRYD4, TMEM114, ITFG2, PIK3CG, PBX3, PDE6A, ATG7, CFAP36, LZTS3, SH3TC2, EVI5, SEMA5A, CFAP97D1, CTSH, MRPL27, ASXL3, MSH2, ZSCAN29, BCR, GRID2, APIP, PSEN2, NRXN2, FAM241B, CLCNKA, ARSA, HAL, ZNF408, SERPINB7, RRP9, PCNX2, DMGDH, PM20D1, ITGB4, AP5B1, ZC3H18, TTN, SULF1, PTPRT, DNAH17, CACNA1H, TRIM10, RNF169, PER3, CACNG2, CLTCL1, KDM4E, ZNF775, MUC22, KLHL40, FRMD6, AHNAK, LGR6, YTHDC1, PRKAG3, IST1, FAM174B, UQCC2, GOLGA6L2, MEPE, AP1G2, NUDT18, MUC5B, NUMBL, GUCY1A1, KLHL30, SIGIRR, SPTB, VSIG10L, CC2D1A, CHRNA5, RBM23, MPDZ, NSUN6, OR51F2, ACAD9, AFAP1, UBXN11, DYRK1B, SLC13A2, MEI1, CAMLG, THSD4, POMGNT2, LAS1L, PDS5B, PSG1, NT5DC4, OTOP1, WIPF2, MYH1, PLK5, RPL14, PKMYT1, LIMK2, WDR90, DCAF15, OR13F1, SMCO4, SLC18A1, ITGB5, KRT75, LMX1A, CACNA1C, SPRED3, KRT83, GNG3, EBF1, MRPL1, ZNF491, AGGF1, ATXN7, RASAL1, FKBP4, LAMA5, TLX3, LAMA2, ISL1, NPSR1, AK7, FANCL, PPARA, PLEKHG5, FHOD1, CACFD1, ZNF470, C17orf100, VWC2, ADAMTSL4, LRRIQ1, RNF167, ANKRD42, NUTM2F, ADGRE5, HRNR, CMYA5, PYROXD2, SLC8B1, COL9A1, JPH2, IFRD2, CAPZA2, OTOGL, OPTC, PIK3C2G, TOE1, KMT2C, AKAP12, MED16, ZC3H6, ZFHX3, TIMELESS, NCAPG2, ABCG5, FASTKD3, FER1L6, LCN2, TJP1, LAMB4, TUBGCP3, FGFR2, RANBP2, WDR27, TMEM120B, MUTYH, PALM3, ATP13A1, NCAPD2, CHRNB3, ADAM8, CILP, CLDN4, TTLL9, ACTR5, KRTAP1-3, ATP11B, CEP350, RPS6KA2, ANKZF1, NPEPPS, OR6C3, ECD, SYBU, CAPN14, PCDHA10, DHX35, TMCC2, FAM43A, KIZ, SYCP2, MIB2, OR10J4, PHLDB1, VAC14, ODF2, DARS1, ZNRF3, PGM3, ABCA13, KCMF1, OSGIN2, ZW10, SYNE1, CDHR2, SLC5A12, FAM124A, GPHRA, MAPK14, PDCD7, KLHL1, CBR3, ATAD3C, CZIB, LRBA, REG1B, NOTCH4, NR3C2, STAB2, CAMSAP3, IMMP1L, ZSWIM8, PRMT3, MYO5C, MAGI2, ANKLE1, GALC, FKBP10, KIF13A, WASHC5, SNTA1, OR8H1, MATN1, ARHGEF18, SLC25A15, DCC, ABHD14A, EGFL7, DBT, TMEM254, SPINT3, ZNF728, GIT2, E2F8, CDH9, LARP7, WDR64, CDC27, DMP1, NDOR1, CAPN5, CSNK2A3, OAF, SOS2, POU6F2, IL7R, NEUROD4, TNN, ZNF780A, PNPT1, STAMBPL1, METTL21A, NCOR2, TRIM66, PLAC1, AASDH, MIA2, ZNF354A, ZNF236, ROCK1, FAM171B, OR4K17, DKKL1, JHY, AHNAK2, LRRN4, CROCC, NIF3L1, RIBC2, SEC16A, SLC16A4, USP40, DRD4, FRMD3, PWWP2A, CDC123, ZNF282, DERL3, NREP, BPTF, HMX1, ZNF19, PLXNB1, MPRIP, C20orf144, HMMR, BEGAIN, INTS10, ATP11A, THOC3, NSUN7, NDUFA9, TLE1, HR, OBSCN

Column: 43032_2023_1337_MOESM1_ESM.xlsx-Mutated_genes_in_each_group-VC10
Caption: gene expression protein and are predicted to affect the normal expression of the gene (**Supplementary materials**)  Supplementary file1 (XLSX 248 KB)
Genes (296): MTERF4, PKHD1L1, GPALPP1, PCDH8, SPC25, ZFHX4, SLC36A2, NT5DC4, SHB, CNR2, SLC22A16, ANO8, EFCAB7, GPATCH3, FBXL18, ABHD16B, TYR, TGFBI, NAALADL1, PCDHB4, CLRN2, ATG2B, COL6A3, SYN2, MAP3K4, CST11, OSBPL1A, KIF15, TASOR, TRIM17, FLG, TMEM202, CSKMT, AGTRAP, DNAH12, HIVEP1, ACVR1C, MESP2, MYO1H, ZNF354C, SACS, VWA5B2, AP5Z1, EPB41L4A, ROBO3, TSPAN4, FREM1, CPPED1, AGPAT2, RASGRF1, TGM6, COL5A2, CASQ2, SALL2, SLC9A3, FANCD2, TEX47, GPANK1, ANK2, UTP25, RIPOR2, MIA3, SRPX, SRMS, TMC2, RGS12, ZNRF4, PATZ1, PCOLCE, U2SURP, OGDH, CCDC180, AGPAT5, BAZ2B, WDR86, KIF20B, RWDD4, GFI1, RRM2B, ANXA9, TRIM10, MICALL2, THRAP3, MEGF11, MMS22L, LIAT1, TTN, NXF1, DAAM2, DYNLT2B, NSMAF, NLRC4, PER3, ZNF215, CCDC73, HEPHL1, ITGA8, SNED1, SLCO1B1, SCAF11, FSIP2, CEP83, POU6F2, DNAH1, PLEC, KIF26A, KDM4A, CRIP3, DSG3, PADI1, ABCA1, TSHZ3, OXR1, SLC12A5, SEPTIN14, TMEM95, WDR5, PDCD11, TRIM49, TCHH, VPS37D, ALOXE3, MCC, C16orf89, WDR64, MPHOSPH8, DISP2, LRP5, PSTPIP1, WDFY3, CACNA1C, WNT2B, VPS13C, ALG12, CA5B, LRP2BP, NEURL1, RPL10L, IST1, PEAR1, IPPK, TTLL11, LRIG3, OR2A12, ENTPD6, IL27RA, PZP, CWF19L1, GALNT9, ACTL6B, OR10A4, MAP1S, AGMO, EIF4G2, NTN5, MUC17, SLC44A4, GPD1, RBM42, CEP128, VILL, CALHM1, AGPAT4, OXGR1, MYPN, SYNE1, FRMD3, EFCAB13, NRTN, FSTL4, CRB1, NBEAL2, BBS4, ZNF442, LIPT1, TNXB, ROCK1, CASP6, OR10G7, AP3D1, ARHGEF1, ARVCF, CPS1, BTNL8, OR2B2, EXD2, DCP1A, PKD1L1, TBX19, IL1A, PARD3, ITGAL, CRMP1, NDUFAF7, DAB2IP, STT3A, WHR1, TAF1C, CRTC3, GDF11, OR6N1, PPFIBP2, MYO7A, SPECC1, MCM4, KAT6B, ARMC12, EXOC3L4, MCM9, IL36RN, SLC49A4, OAS3, KCNQ3, SLC39A8, GSE1, CASQ1, ACTR3C, PIGQ, LAMA2, TAF1L, CEP20, FAM111B, ASRGL1, KLHDC7A, IZUMO4, GSTA2, GJD3, BAHCC1, DDX47, MYO5C, ABHD1, NDUFA2, MYH2, CLEC18B, ANKS4B, NET1, CORO2A, CCDC63, UNCX, CDH19, MUC22, SEPTIN4, ZNF319, PFKL, MAMDC4, VSIG2, NUP210L, PHKG2, EPHA10, OLIG2, PGS1, PRAG1, MAGEL2, ZNF770, UBN1, BPTF, S1PR4, VPS13A, FANCL, GABRG2, IREB2, CAMTA2, DCAF13, SMC1B, KIR3DL2, PSG6, TMEM92, NEFH, PKN2, SOX7, NOPCHAP1, DOCK2, SLC9A8, ESRRB, TSR1, ARAP1, ARL13B, ATP11A, RALGAPA2, IL17RC, FCGBP, ETS2, QRICH2, ATP2B4, HHAT, CBR4, SLC35G1, PAK5, TRAF2, FANCB, EPN3, FADS6, EPHB1, FRMPD3, DDX60L, AKAP6

Column: 43032_2023_1337_MOESM1_ESM.xlsx-Mutated_genes_in_each_group-VC11
Caption: gene expression protein and are predicted to affect the normal expression of the gene (**Supplementary materials**)  Supplementary file1 (XLSX 248 KB)
Genes (334): SYT15, CBR4, CYP4V2, FANCI, SERPINB12, IGFALS, FAT4, SPAG1, CEP89, CEL, KARS1, C5AR2, SMUG1, SMYD2, FYCO1, OR14C36, DUSP16, IGSF10, PKP3, CLDN9, ERCC6, PLOD1, KCNK5, FAM163A, EHHADH, OLFM2, TMEM132C, ZNF671, OR5AS1, ST13, KDM6B, ECH1, RAET1E, BPTF, CAPRIN1, OR4M1, IL16, DENND1C, FNIP2, LSS, STAC, ZNF598, PGK2, SALL2, ALPL, LAX1, NRP2, SFI1, PIGR, STX17, ARMC8, MUC16, DNAH17, MRPS30, HOOK3, OR4F15, SEMA3F, PIF1, NDUFA10, NES, PAX8, AGMO, STRC, RYR1, FOXB2, MUC5B, KIAA1614, LRRC14, FSIP2, QTRT1, PPP1R3A, CUL9, ADO, XCR1, MISP, ETFDH, TGM4, IKBIP, SGIP1, TENM4, SLC15A3, RAPH1, BAIAP2L1, LEMD3, RUNDC3A, SLC24A2, LRRC23, ATP23, MBD5, CCDC157, SLIT1, CPS1, MIP, C2orf80, FIGN, OR2T34, YME1L1, TTC23L, KLHL1, UPK2, CATSPER2, MCM2, PLXNA2, TSPAN1, TMPRSS11A, THBS1, SMG1, ANKRD11, ZNF805, FRMPD1, BEND3, ADGRG3, NRDC, ABCA6, ALAD, ANKRD44, TAX1BP1, ATP9B, RBM23, GADL1, TRERF1, CYP1B1, ZMIZ1, STT3A, ARL14EPL, EME1, BEX1, YTHDF3, BRD10, SDK2, FRYL, PLEKHD1, LRPAP1, AVIL, RP1, BCAR3, NPRL3, ZNF577, TOMM40L, ADCY7, FMO1, FNDC9, BPIFB2, PRRC2A, NKX6-1, FAM161B, ABCB5, SFPQ, RMP64, OTUD1, LRP2BP, F5, ADGRG4, NUP88, FREM2, YY1AP1, SYDE1, PRTG, RAD52, DNAI7, CAND2, SNX22, VAC14, BRD2, KYNU, MYO1C, NIF3L1, AIRE, CLEC7A, EVPLL, NEMF, DNAH11, GLB1L, CACNA1A, ZMYM6, NPEPL1, STK17A, DCST1, RBBP6, LOXL4, CASQ2, TBC1D31, LIPA, JAG1, KATNIP, PHLDB2, KL, LCT, CHRNA9, KNDC1, PRDM9, CYP19A1, COQ10A, PLEC, PRDM15, TP53INP2, CNTRL, POLE, IBTK, TTC14, GSE1, NRAP, SPTBN5, ETS1, VPS13D, FLG, CLGN, LAMA5, NPEPPS, STK17B, CCDC93, PRMT5, NCR3LG1, ATN1, CAMTA1, SEPHS1, IST1, BBS2, MRPL19, HMCN2, EZH1, CEP350, IGSF5, ATAD3A, BBS9, PPFIBP1, DGKI, MMP8, EXOC3L1, EHD2, ARFGEF3, UNC13B, MMP1, TMEM62, ALMS1, CCDC40, CFHR3, HEMK2, ARMC12, USP45, KLK11, TNR, RASGRP4, PSG4, SEC31B, FNDC3A, DDHD1, USP15, DMAC2L, VPS9D1, ASB2, LRRD1, PEAR1, SPNS2, MCOLN3, CRYBG1, CRLS1, FANCA, CD180, ROBO2, KRT10, MME, PCGF6, NAV2, USH2A, RUSF1, ABCF3, OR52W1, DUS3L, MPP3, LENG8, ACTR3C, TRAIP, DHX34, CYP2S1, PAN3, ABCA13, USP49, ERVMER34-1, TRABD2A, WFS1, STOML2, NANP, ADGRF1, TAS1R3, DAW1, TRDN, TTN, ANKDD1A, CNDP1, HLA-DQB2, NDUFS6, SLC7A13, LRRK2, TMEM198, CHST15, ALG2, TDRD15, UGT2B28, CLOCK, CEP290, ARSH, RBMXL3, ESYT3, USP9Y, TRIM11, LAMB2, PTPRB, DNAH12, MUC17, CNBD1, RAD54L2, MMD2, KRTAP4-4, TMCO6, ATMIN, CCDC154, GJB4, RNF31, SPMAP2L, ATP2C2, OTOF, TJP1, ZNF155, LETM1, LRRC74A, MTCL2, ITGB7, LGR6, CARD14, ESCO1, PLOD3, CES2, KCNK12

Column: 43032_2023_1337_MOESM1_ESM.xlsx-Mutated_genes_in_each_group-VC12
Caption: gene expression protein and are predicted to affect the normal expression of the gene (**Supplementary materials**)  Supplementary file1 (XLSX 248 KB)
Genes (325): RNF34, NSUN5, MAPT, KRTAP4-8, ADCY1, IARS1, KLHL40, NBPF1, P4HA3, SPG7, HAO2, JAML, TENM2, MED17, MYO16, E2F7, USP24, PIGG, ATP6V0E2, NWD2, AFDN, COL28A1, UBXN11, ABCB1, AMPD1, ALKBH3, LTV1, FDXACB1, STKLD1, CNDP1, DGKG, EBPL, B3GNT8, MYO1G, RBM6, OR5M11, DOCK8, ATXN3, IBTK, CCDC40, HNRNPUL2, TEX14, BBOX1, APOA5, NHSL1, PDZRN4, ZFYVE19, HSPA5, SPP1, OBSCN, C19orf44, NEXN, MROH7, SLC26A8, EPPK1, SERPINB7, HMBS, CSMD1, MAN1B1, CCR5, C10orf53, DENND4C, GGT5, MUTYH, ECPAS, FAM53A, SP8, ADGRA2, TCN2, WDFY3, SIDT1, PLEKHD1, AGBL2, RELN, ZNF83, SUGCT, SYF2, HOOK1, ARHGAP28, CFAP276, CDC25A, ZFYVE28, AOPEP, SLC5A1, NAV1, TNS2, ATP2B1, ZP2, HS3ST6, KLHL29, HBP1, MTCL1, DNAH10, SPTBN5, ARVCF, COL6A2, KANK1, HMGN1, PCSK7, NEK4, ITGA9, ZFHX3, CES3, ZNF180, NACAD, G6PC3, BNC2, MSH3, TMEM106A, PKHD1L1, MAP3K4, MED13, ADGB, ZNF527, TAS2R14, NSUN7, TJP3, ANKIB1, GPR179, POLR3A, MANEA, ESYT3, NATD1, ADGRL1, SLC8A1, VWA5B1, KATNIP, TNNC1, NOS3, WDR64, ARHGEF40, MROH2B, MAP3K9, CD28, UNC13A, KIAA1549, HEMGN, TMEM182, DNAH11, HEG1, CDK5RAP3, MAPK8IP3, ADSL, ASB10, CCZ1, PHLDB1, TMEM94, RNFT1, OAS3, SETD1A, ASIC3, KRT6A, DENND4B, UMODL1, CYP3A4, WDHD1, ATP5F1D, SPMIP5, TMEM63B, KIAA0825, OVOL2, DDR2, IFT172, COL17A1, PCDHB5, ADRA2B, SKOR1, B3GNT3, LMTK2, LOXHD1, FXN, BPTF, NTPCR, LRIG3, PLCD4, SHC1, NRDE2, SPNS1, WDR43, SLC13A1, NEIL1, TUBGCP3, NEB, ASXL2, CATSPERE, NDUFA11, SGK2, EBF1, GATC, HSPG2, KCNA10, SLC36A2, USP14, DNAJB6, CYP27A1, MYO1E, INF2, CEP170B, ZNF70, USP15, CELF6, KANK4, RSAD1, C1QL1, IFT140, OR4K15, TRPA1, LARP1, MGAM2, CLCN2, TUBA1C, MAP3K6, GJB4, TRPS1, TNS1, BCAS4, AGAP6, AHNAK2, CNOT3, MMAA, METTL27, CLEC18B, SGO1, PIEZO1, TNRC18, INPP4A, DGLUCY, RUBCNL, TTL, BCAR1, LAMA3, IST1, PCDHGB4, ATP2B4, DNAH7, ITSN2, CCDC88C, ID4, INTS10, LIG4, MUC6, PATJ, CELSR1, INSR, CSMD2, VPS16, ITIH3, TIRAP, NIN, ANKRD66, CPT1B, MROH2A, GC, ADAMTSL5, SLC7A8, C10orf71, EPG5, ABHD8, ARMC5, RGS3, FOXK1, NPM1, C14orf39, DNAH17, MROH9, CCDC158, MOGAT3, WIZ, CLDN9, VPS13C, NPIPB5, PEX11G, RIPK3, ANKRD1, TTN, TGM5, ADAMTS1, TMEM89, TMF1, PRDM11, NEMF, PLA2G7, ANKLE1, POFUT1, DLG2, SRGAP2, DOK1, SLC4A8, GTF3C3, SEZ6L, BCOR, EPB41L5, ZNF469, VWF, ANKRD35, MAPK7, DPP8, PIP5K1B, DNAH9, TYW1B, PLCD1, POLK, GRK1, ACKR2, IRGC, QRICH2, SERINC1, PDCD6IP, KCNJ15, MCM3AP, DPP7, ORAI1, TGS1, TFAP2D, NCSTN, RETSAT, PPP1R8, MMP19, KNTC1, THBS4, GFOD1, GPA33, MCMBP, SCN4A, VLDLR

Column: 43032_2023_1337_MOESM1_ESM.xlsx-Mutated_genes_in_each_group-VC13
Caption: gene expression protein and are predicted to affect the normal expression of the gene (**Supplementary materials**)  Supplementary file1 (XLSX 248 KB)
Genes (313): PRRT4, SLC22A2, ARL14, SELENOO, PCM1, TTN, UBXN6, TNFSF18, COL8A2, OR2M7, HHIPL1, VPS41, MRPL21, ANXA9, DNAH1, AGTPBP1, MCOLN2, IFT70A, VPS11, HSP90B1, GRM5, CCR5, OR13C2, TMEM254, CHD9, UBN1, PLXNB1, LRP5, MRPS17, ZNF618, OR1S1, PPP4R4, HLA-DRB1, ITPR3, MIER3, RRBP1, COL5A2, ARHGAP40, NCCRP1, NRTN, BCL9, SLC9A8, NEFH, TTC28, KIF5B, AQP12A, PCDHA7, MX2, CHD1L, MUC19, PDE8A, PPP1R3G, PHRF1, VPS13C, FOCAD, SDK2, HK2, MSH3, NTHL1, OR6C70, VGLL2, SDCCAG8, ARHGEF18, MUC5B, UGGT1, KATNAL2, ELP1, AMACR, FLG, CEP170B, LRRC69, PGBD5, ENO1, CDH15, CCDC158, ZDBF2, NEO1, RCAN3, RFPL4AL1, RTKN2, SCAMP4, HEG1, PBRM1, CEL, TRIP10, EPB41L3, MROH6, ATL2, ADARB2, FMN1, POU5F1B, LINGO1, ISM2, FAH, SBNO2, FCRL5, KCNH2, EGFLAM, SCN10A, TAS2R39, KRT34, EIF5B, SURF1, SGK2, FSIP1, KIAA0408, USP9Y, RPE65, PDE2A, NLRP5, MROH7, EFCAB12, STRIP1, PLEKHA5, EZH2, DEF8, ATP6V0A4, ABCA4, ANXA7, CYP2E1, FSCN2, ZNF521, DLEC1, SMYD1, ATAD3A, CNTN3, PIK3C2G, MOGAT3, PKHD1L1, PER3, SDK1, B4GALT7, RTTN, ACTR3C, CCDC150, KYNU, WDFY4, BSN, ZZEF1, IST1, ZNF254, IL17RA, ASCC3, SH3GL1, CLSPN, ANKRD45, PATJ, ZNF469, ATG2B, SVEP1, RELB, IL1RAP, MCC, STEAP3, LRCH3, CFAP53, MKRN1, APPL2, ATAD3B, FES, RGS6, ADNP, MROH2A, MDN1, ZNF683, NXF1, ALX3, MRPL10, MAP4K4, DNAI4, RNF212B, ULK4, KCNK16, SSBP4, CLCN6, WASF3, GAS2, CYP21A2, CTNNA2, UNC5B, P2RY4, DOCK1, ZNF391, TBC1D14, ZNF451, CAPRIN2, FAM174B, GOLGA6L2, ZFYVE27, PFKP, ESAM, SUPT5H, CUL2, KRTAP1-5, PPP4R2, VWA2, NPIPB15, UBXN11, SAXO2, MLF1, RICTOR, PDZD2, BTBD8, PLA2G2F, PRRC2B, CROT, UBL7, RBM20, DMGDH, THADA, ZNF584, F7, MYORG, CABP4, NBPF1, PIK3R4, TMTC4, DBT, CAMSAP1, PCCB, GDF1, SYNE3, SH3TC1, CNGA4, ZNF860, TICRR, ELMO3, C8B, DNAH3, POTEC, CHID1, LENG9, MFAP4, LIN7C, PTPN21, ABCA13, PDLIM4, SMG1, PCDHGA7, FAM217A, VPS18, MCM3, SAMSN1, NEB, NRCAM, CROCC2, BCCIP, CLEC12B, RASAL1, ARHGEF11, EXOC6B, EPS8L2, ADGRL2, FARSA, MRPS2, ADAD2, OPA1, TUBA3E, KIF13A, TAAR9, LMCD1, ATG9B, POMP, ITGAX, DIPK2A, SERPINB13, SCAF1, THBS1, TSC2, SHROOM4, ENTPD3, TMEM247, REPS1, KMT2C, GNPTAB, PITPNM3, C19orf33, OR10V1, VWF, TMEM87B, CNTNAP4, XIRP2, CBR4, TMBIM6, DHX38, CEP95, ANKAR, BECN1, PTGIS, NEK4, PIK3CG, LDLR, RFX1, NAGPA, CASQ2, TJP1, TBC1D10A, TRMT5, ITGAE, PRRG1, PDZD7, CMTR2, RAPGEF5, TRPC6, IKBKB, KBTBD3, OVCH1, TEKT1, DAO, CST7, MPP2, STAB2, CALR

Column: 43032_2023_1337_MOESM1_ESM.xlsx-Mutated_genes_in_each_group-VC14
Caption: gene expression protein and are predicted to affect the normal expression of the gene (**Supplementary materials**)  Supplementary file1 (XLSX 248 KB)
Genes (327): MEIOC, FRYL, PLXND1, MYO1D, ITGAE, KCNN2, YJU2B, MYH8, ATP13A3, HEPH, CCDC166, AGAP1, CCDC177, SMG1, TMEM175, CSMD2, NUTM2A, RNF167, EEF1D, FAM20A, ATP8A2, GPATCH11, SLC26A4, NHSL1, KMT2B, ALMS1, TRPM1, METTL27, KIR2DL3, HGSNAT, TCOF1, FADS6, IPO13, TTN, IGFN1, RASSF3, TRIM66, GPR87, FLG, VPS16, SPTBN4, ALDH7A1, CD101, ITPR3, GIGYF2, ADAMTSL4, PPP1R2, CRY2, KDM8, SAC3D1, TNKS, PFKFB1, SLC6A15, ANXA11, FAM174B, EVI5, IGSF9, DOCK10, ITGA6, BMP1, SETD5, TMEM63B, HERC6, NME7, RPUSD3, PAF1, NRAP, RASSF9, WDR87, TLE1, KDM4A, COL5A3, STRIP2, ZNF92, KPNA4, EFCAB14, COL6A3, ALG12, KRTAP1-3, INTS14, GCFC2, ARHGAP6, QSER1, ZNF37A, DCHS2, CDC42BPB, ACTR3C, NT5DC4, SRMS, CGN, TTC39B, AHNAK2, SLC12A5, JMJD1C, CPAP, PPARGC1B, DBT, MMP8, SIGLEC15, TDRD15, ETNK1, MYLK, ARF4, ARHGAP24, PAX3, SLC5A1, APBB1IP, TMEM70, ZC2HC1C, ATP4A, TIE1, GJB3, SCGB2A2, AGBL4, KRTAP5-8, ME1, CDHR3, GINS4, PAQR5, ANTXRL, OPCML, RBFOX1, UEVLD, NUP210, MAN1A1, ANKLE1, TSPEAR, PTRH1, DDX6, SGSH, KRT6A, CENPF, CERT1, RASSF5, NEBL, GIGYF1, CNPPD1, ATP6V0A4, SDK2, ARID1A, PLCB2, TMCC3, KRTAP10-4, ENTREP3, PRR23B, UCP3, STRIP1, MDH1, ZNF233, PACRGL, RIOX1, DDX60L, MCPH1, ETV7, OR52E6, DMWD, ZNF681, PLD4, CENPV, CACNA2D4, MYH14, ERICH6, APOC1, ADAM18, ACCSL, SPTB, UBAP2L, TMEM182, GALR2, PVR, DNHD1, ZNF830, EDIL3, MUC5AC, SOAT1, USP40, C12orf56, FBXL13, SATB1, KATNAL2, GBA3, USH2A, FER1L5, MMP7, ARHGAP23, FCHSD1, TCTA, PKLR, AK9, PRDM16, ZSCAN30, THAP8, RGS5, ARHGAP21, LRRN4, DNAH14, PUSL1, CES1, STRN, SERPINA3, CA9, DDX17, FREM2, FARSB, CLPX, IFIT1B, NAXE, IST1, UTRN, NOXO1, CELSR1, PITRM1, RXFP3, CASZ1, OR6M1, BZW1, YIPF7, COL18A1, PHF24, MTO1, CERK, ERICH1, GRM6, MEGF6, VPS13C, PTGR1, DUOX2, LYST, POLR2J3, NAPG, CPS1, SMARCC1, PCBP4, MUC17, HM13, SIRT1, SUFU, CBR4, INTS13, MRPL37, SARDH, SORBS2, DKKL1, AGAP3, NLE1, FYB2, PHC1, MICAL3, DLC1, GMNN, CHEK2, HBS1L, ZNF317, PLEKHG2, ENTPD3, INVS, RHAG, COG1, NEK10, TM7SF2, GADD45GIP1, NISCH, PBRM1, YY1AP1, CYP1A1, PDCD7, MUC22, TLR6, EPS15L1, OR51G2, GSG1L, SRPRA, ELAC2, SLC6A9, ESCO2, EARS2, PIGG, ARHGEF18, SPATA46, GGCX, THSD4, LGALS12, UBXN6, CARMIL1, EPHA2, SLC2A7, ZDHHC15, RIC8A, ALDH2, PYGM, VSIG2, F12, FNIP1, RASL10B, ILF3, IFT140, DCAF13, ANKRD34B, USP24, SMARCA4, SYT15, FARP2, CILP, WIPF1, FOCAD, NEFH, PYM1, ECT2L, ZNF600, DPYSL2, POLQ, MCEMP1, STPG1, KIF18B, MGST2, KCNJ3, PLEC, COQ10A, BICRAL, CTU2, BSND, NEMF, MYG1, XRCC1, AP3B1, CCDC142, BCAM

Column: 43032_2023_1337_MOESM1_ESM.xlsx-Mutated_genes_in_each_group-VC15
Caption: gene expression protein and are predicted to affect the normal expression of the gene (**Supplementary materials**)  Supplementary file1 (XLSX 248 KB)
Genes (319): CDK10, ZNF100, KIF27, DISC1, ANGEL1, ZRANB3, TAB1, RAB3IP, CAMSAP3, RPS6KB2, H1-2, PATJ, MS4A4E, GAL3ST1, SOCS7, ITIH5, EML6, OBSL1, CAMKK1, TMPRSS6, GBP6, PARP1, ATXN1, IFITM5, RFNG, KLHL30, MYT1, APEX1, CTU2, STXBP5L, TGFBI, FBN1, KIF19, ZNF232, CR2, ZNF222, UBXN6, ABCG4, ITPR3, SPPL2C, RBM20, ETFBKMT, ADARB2, CDC16, EBF3, CDC42BPB, FLG, MOGS, SLC22A9, NUS1, AKNAD1, KIF26B, NME5, TESPA1, TLR4, ANXA7, ZNF426, SPRED2, STOX2, WDR1, HP, POLI, GPR6, DCAF13, ARID4B, PPP2R2B, ACTR3C, NFX1, CHI3L1, AHNAK, PCDHGA2, GPSM3, XKR6, ZNF236, KCNQ4, ZNF462, INPP5J, NKAPD1, VWA7, CKB, ETV7, MUC13, TSC2, SYNE1, PROSER3, FBXO10, ACADL, SURF2, ACAA2, DYNC2H1, PON3, ZNF256, GOLGA1, FRMPD4, DRC3, ETAA1, WDTC1, SLC25A20, CBX8, PARG, CEP128, MINDY3, IFT122, MYH10, SENP7, NBPF9, AGBL2, MYOM3, BDH1, DST, APCDD1, PTPRQ, ACSM3, NBEAL1, CHN1, NOX4, GBP1, CEP295, OR5M8, PPP2R3A, ADCY1, KIF15, ABI3BP, DDR2, STYK1, GTF2F2, LHX1, TRPM8, ZDHHC13, SPINK5, MTR, PDE4C, TADA2A, PCDHGB6, DOC2A, USP38, LMF2, CRB2, BTBD3, KATNIP, SATB1, COL5A3, PIK3R6, NT5DC4, RAD50, CLTCL1, GSTP1, HTR1D, RAX, CSMD2, DNHD1, PAH, LDLRAD3, RBM19, GBA2, OTOF, TAF13, PCSK7, TFR2, CACNA1S, SCLY, ADGRE2, RPGRIP1, CUL9, LDB3, SRRM2, POLR3D, TGM6, MEIS3, CCDC83, SPATA21, IL3RA, CLEC18A, CASZ1, MAPK8IP2, ADCY2, BRWD3, PPP3CB, FHIP1B, CASQ2, HIRA, GPS1, OR5J2, HSD3B1, OR10A2, DBT, FUT8, GSDME, U2AF2, MAN1A2, PLIN2, ZNF471, TRAK1, SYPL2, TRPS1, THOC5, TMCC3, TRARG1, NOL6, ASXL3, EWSR1, COL11A2, NOTCH1, VXN, G6PC3, MT2A, RYR1, DNAH9, ZNF280A, CCP110, TBL2, POLM, COL17A1, FBH1, THBS4, ABHD16A, LRP6, XYLB, TMEM255A, MUC19, ZNF846, RNF213, P3H1, SCGB2A1, EFR3A, CORO6, GMCL1, ORC4, LHFPL6, GOLGA3, FOCAD, MAP1A, PITRM1, PARP10, DNASE1L1, TRPV3, ALDH16A1, AP5M1, GPR158, WDHD1, LHB, CSNK1A1L, GALNT8, SCUBE1, LFNG, ALMS1, GRIN2A, RAPGEF3, MYO1A, KRTAP4-7, MAP7, PTPRH, MAML3, ZNF254, C8orf33, PIGQ, IPO4, SERHL2, OR10H2, ZC3H6, AADACL4, MCC, IST1, CAND2, LTN1, RETSAT, DDX53, SLC25A15, GRAMD1C, COL6A6, DISP1, SLC7A2, FCGBP, ZFHX4, EGLN1, ANK3, HCRTR1, PCDHB6, FOLH1, CFAP45, KRT73, COQ8A, ZNF224, SPTB, UBE3A, SRGAP3, FUCA1, EPHA1, EGR4, SMAD5, SELENOO, NEFH, SPAG8, PGBD2, KLF12, AKAP17A, DOCK7, SFI1, OASL, UTP25, IRF2BPL, RFC1, CPLX3, MC5R, CFAP221, ELAC2, ASCC2, CYP24A1, TRAPPC9, GPC1, KDR, SIGIRR, ADAM21, CCSER2, MAN2B2, CBR4, MRTFB, MYO5A, COL6A2

Column: 43032_2023_1337_MOESM1_ESM.xlsx-Mutated_genes_in_each_group-VC16
Caption: gene expression protein and are predicted to affect the normal expression of the gene (**Supplementary materials**)  Supplementary file1 (XLSX 248 KB)
Genes (332): SYNGAP1, MTHFD1L, USH2A, EGF, TNXB, DDR1, THADA, DTNA, NEFH, TRIP4, WT1, SLA2, EXOC3L1, P3H1, KRT15, ARHGEF15, PLEC, TSHZ2, PIH1D1, NLRP6, SLC4A9, RTP5, ZNF433, MAP3K6, CDK13, KRTAP1-3, KRTAP24-1, ENTPD4, OR9A4, IP6K3, UGDH, LAMA5, RGL2, DNAH10, ACD, SYT10, STAMBP, CES4A, PLCB1, C2CD2, PTPRA, ZNF462, NAA35, LRR1, IL12RB1, C2orf42, SYTL2, ST6GAL1, PEX5, MIPEP, CEP72, MGA, KCNN3, FRAS1, UBE2L6, ANKRD36, MED16, KLHL22, COL26A1, POLH, ARL9, SPACA3, PTGS1, LMBRD1, CACNA2D2, SLC16A5, SLC6A19, EIF6, CERT1, TEKT1, DNAH11, CNNM3, MCM3, XKR5, KCNG2, SAFB2, INTS2, NPPA, NOX4, UTRN, NCOA6, RIPOR3, NPC1, LYST, SPAG1, RTN1, ADAM8, MEI4, TBC1D23, BAHCC1, CSPG4, HINT2, RAP1GAP, PPP6R1, ZNF521, OVCH1, RETSAT, HEXB, MBTPS1, VWA8, DENND4B, MYH11, DOK7, PCSK6, PEX13, PNMA5, KRTAP9-1, MTHFD2L, GPD1, TICRR, NCAPH, SLC9B2, CSAD, MYO7B, TBC1D8, SPRYD4, HCN2, SERPINA10, DCHS2, UBXN11, TYK2, SYNPO2L, SVOPL, SLC25A34, ABCF3, PLA2R1, NSMAF, MED26, PLCB2, SHISAL1, IFT74, CAPRIN1, HTR1A, LINGO4, IL1R1, RASSF6, MMP25, ENOSF1, PRF1, BCR, HMCN2, OXTR, RNF135, SCD, TNRC6B, UMPS, FCER2, FLRT3, SLC26A4, SP8, SBK3, ARAP1, CCDC174, PRR14L, TRIM10, CREB3L2, BFAR, PDE4DIP, CDH19, NAT9, PITPNM1, SLX4, ADGRE3, CTC1, ATG2B, SLC5A7, LRRC37A3, MDC1, UACA, SDK2, ENKUR, PARP4, MAP3K15, MORN3, PTPN21, DNAH2, ITGB7, LYSET, SORL1, TOGARAM1, ZNF813, CLBA1, IGSF5, FERRY3, NAXE, LRRK2, KREMEN1, KIAA1614, CEP295, EXT2, ASMTL, SKIC3, LOX, SELENOW, FSCN3, NDRG1, KRTAP10-4, CFAP92, TGS1, LRCH1, SPATA21, ZNF557, NAT2, PLEKHH1, PATJ, TRIM16, ZFYVE27, MMAA, TUBG1, KLHL31, BORCS5, SLC2A10, POLR3G, TMEM260, CCDC80, AGRP, CRB1, ZNF461, ALX3, SORBS1, ZNF669, ZNF696, MAGI1, ESAM, NR3C2, MAGEC2, SLC6A20, FBP2, ERN2, ATP8B4, PAK4, EPX, TKFC, ZNF24, FAM186B, ERCC6, EGFLAM, HK3, HIP1R, GALK1, RICTOR, SLC39A12, TENM4, FGFR3, COBL, TBC1D2, LRTM3, FLNC, BBX, DDX46, HSPB7, HOXB5, IGSF1, FBLN7, IST1, MFSD8, TMEM82, PTPRG, TIMM44, AGBL2, CIBAR2, PARD6B, PDLIM3, IQGAP1, TM4SF5, SLC7A11, NSUN6, HSPG2, PCNX3, WDR72, MRPL11, PYCR3, DCC, DACH1, DBH, ARHGEF17, CNOT9, UMODL1, SETBP1, TANGO6, COPG2, GLI1, NHERF2, TTN, CT47B1, BAG1, SH3GL3, MELK, GPR149, STARD9, SLC15A1, GTF3C6, EMC9, RBM27, ACTR8, MAML3, PCDHA3, KCNIP2, KIAA0232, SPTB, SLC12A2, LGR6, GALNT16, CGB7, GEMIN5, OR4C12, OR52K2, PKN2, TAB1, DYRK4, ARFGEF2, LRRK1, ASPN, CPEB1, WDR35, C2CD3, PRR23A, CEP95, TAS2R39, CD300LF, MS4A18, BLTP1, PTPRN2, SCARA3, GSDMC, DNAJC10, UBR3, ULK4, AAK1, AP4E1, CCDC83, TFEB
